Paper: PMC10806268 (part 46 of 167)
Source: Rummagene, which extracts columns of genes from supplementary tables. Genes are given as human symbols even where the study used another organism, and not in the table's order.

Column: mmc5.xlsx-h_all_v2022_1_Hs_symbols-Unnamed_128
Genes (1490): AARS1, ABCD2, ABCE1, ABCG1, ABCG8, ABHD10, ABHD13, ABL1, ABL2, ABRAXAS1, ACACA, ACACB, ACBD7, ACE, ACER1, ACP5, ACSBG1, ACSBG2, ACSF2, ACSM3, ACTG1, ACTL6A, ACTN1, ACTR5, ACVR1, ACVR2A, ADAM2, ADAM29, ADCY4, ADCY7, ADGRB1, ADGRB2, ADGRF5, ADIPOQ, ADM2, AFDN, AFG2A, AGAP6, AGBL5, AGGF1, AKAP5, AKAP6, AKR1D1, AKTIP, ALCAM, AMBRA1, AMOT, ANAPC13, ANAPC2, ANGPT1, ANKRD27, ANKRD54, ANXA1, ANXA4, AP1S3, AP2A1, AP3D1, AP3S1, APBB1, APC, APH1A, APLF, APLP2, APOB, APOBEC3B, APOBEC3G, APOE, APP, APRT, AQP4, AQP7, ARAP1, ARFGAP3, ARHGAP39, ARHGEF9, ARID1A, ARL13B, ARL8B, ARRB2, ASAP1, ASB17, ASB2, ASPN, ATF5, ATF6, ATF6B, ATF7, ATG16L2, ATG2A, ATP13A2, ATP1A2, ATP1A3, ATP2B1, ATP2B4, ATP2C1, ATP4B, ATP5F1A, ATP5F1B, ATP5IF1, ATP6AP1, ATP6V0A2, ATP6V0C, ATP6V1B1, ATP6V1E2, ATP6V1F, ATP6V1G2, ATRX, AURKB, AVPR1A, AVPR1B, AXIN1, AXIN2, B4GALT1, BABAM2, BAMBI, BANP, BAZ1A, BCAS2, BCL10, BCL2L1, BCL9L, BDKRB1, BHLHE23, BIN1, BIN2, BLK, BLNK, BLOC1S6, BMP5, BMP7, BMPR1A, BOK, BOLA2, BRCA1, BRD4, BRD8, BRIP1, BST2, BTC, BTK, BTRC, BUB1, C1QBP, C1QTNF12, C1R, C1RL, CA2, CABP2, CACNA1E, CACNB1, CACNB3, CACNG5, CACNG6, CALB1, CALCA, CALM2, CALR, CAMK2A, CAMK2D, CAMTA2, CANX, CARD11, CASK, CASP14, CASP9, CASTOR2, CATSPERE, CAV1, CCDC22, CCDC61, CCDC88A, CCL11, CCL2, CCL24, CCL26, CCL28, CCL3L3, CCN2, CCNB1, CCNB1IP1, CCNE1, CCNE2, CCNJ, CCNY, CCR5, CCR7, CD101, CD109, CD160, CD1B, CD200, CD300A, CD40, CD81, CDAN1, CDC20, CDC25B, CDC42BPA, CDC50A, CDC73, CDCA2, CDH23, CDK1, CDKL5, CDKN2AIP, CDY1B, CEBPA, CELSR2, CEMIP, CENPM, CENPT, CENPV, CEP162, CEP164, CEP55, CEP78, CES1, CFAP65, CFHR1, CFLAR, CHCHD2, CHCHD4, CHD7, CHEK1, CHEK2, CHFR, CHGA, CHKB, CHMP4A, CHMP6, CHRNA3, CHRNB2, CHRNB4, CHST3, CHST6, CHSY1, CIT, CITED1, CKB, CKS1B, CLASP2, CLCA2, CLCF1, CLCN4, CLDN9, CLEC17A, CLEC7A, CLIC1, CLNS1A, CMKLR1, CNGA2, CNGB1, CNOT7, CNR1, CNTNAP1, COBL, COG6, COL13A1, COL2A1, COL3A1, COL4A3, COL4A5, COL9A3, COMMD1, COQ4, CORO1A, COX11, CPA3, CPAP, CPEB3, CPSF6, CPTP, CR1, CRABP2, CRACD, CREB1, CREB3L4, CRK, CRKL, CRTC1, CSF1, CSF2, CSF3, CSNK1D, CSNK2A1, CST3, CST9L, CTLA4, CTNNA2, CTNS, CTR9, CTSG, CTSK, CTSS, CWC15, CX3CR1, CXCL17, CXCL3, CXCR1, CXCR2, CXCR4, CXCR5, CYB5A, CYBA, CYBB, CYBRD1, CYC1, CYFIP1, CYLD, CYP1B1, CYP20A1, CYP24A1, CYP4A22, CYP4F12, CYP51A1, CYP7A1, CYTH1, DAG1, DAP, DAPK3, DBN1, DBR1, DCP1A, DCP2, DCTN1, DDB1, DDB2, DDX21, DDX39A, DDX3X, DDX4, DEFA4, DEFB118, DENND3, DERL1, DGUOK, DHCR24, DHFR2, DHRS2, DHRS3, DHX9, DIPK2A, DMBT1, DMD, DNAAF2, DNAAF4, DNAJC15, DNAJC27, DNASE1, DOC2B, DOCK1, DOCK11, DOCK3, DOCK5, DPEP2, DPM1, DPP4, DRAXIN, DRD3, DTL, DTNB, DUOX1, DUOXA2, DUSP2, DUSP5, DUSP9, DVL1, DYNC2H1, DYNLT2, DYNLT5, DYRK2, DYRK3, E2F7, EAF2, ECH1, ECSCR, ECT2, EDN2, EDN3, EFEMP1, EFHC1, EFNA1, EFNB2, EGR1, EGR3, EHD1, EHD2, EHD3, EID2, EIF2AK3, EIF4A3, EIF4B, EIF4EBP2, EIF4G1, ELAC1, ELF3, ELP1, EMILIN2, EML4, ENDOG, ENKUR, ENO2, ENTPD5, ENTPD6, EP300, EP400, EPAS1, EPB41, EPB41L3, EPB41L5, EPCAM, EPGN, EPHA2, EPHA3, EPHA6, EPHA7, EPHB2, EPO, ERBB3, ERCC1, ERCC6, ESPL1, ESYT2, ETV2, EXOC1, EXOC2, EXOC8, EXT1, EXT2, EYA3, EZH1, EZR, F12, F2RL3, F9, FAR1, FAS, FAT3, FBLN1, FBN1, FBN2, FBXL5, FBXL6, FBXO2, FBXO32, FCGR2B, FCN2, FCRL3, FDX1, FDX2, FEM1A, FER, FERMT1, FES, FGB, FGF10, FGF12, FGF13, FGF3, FGF7, FGF8, FGFR2, FGFR3, FGG, FHL2, FITM1, FLCN, FLT1, FMOD, FNTA, FOXP1, FOXP3, FOXP4, FOXRED1, FURIN, FUT2, FUT8, FXR1, FZD1, FZD10, FZD3, G6PC1, GAB1, GABRA1, GABRA4, GABRB2, GABRB3, GABRD, GABRE, GABRG2, GADD45GIP1, GAL, GALM, GANAB, GARIN3, GARS1, GAS2L2, GATA1, GATA2, GATA4, GATA5, GATA6, GATAD2B, GBA1, GBP2, GBP5, GBP7, GCC2, GCG, GCKR, GCNT7, GDF7, GDNF, GFI1, GFRA4, GHRHR, GIMAP7, GINS3, GIPR, GIT1, GJD4, GLCE, GLI2, GLI3, GLIS1, GMPPB, GNA14, GNAI2, GNAL, GNAT2, GNGT1, GNRHR, GOLGA4, GOLGA7, GP1BA, GP5, GP9, GPAT4, GPC4, GPHRA, GPHRB, GPR17, GPR27, GPR4, GPR62, GPR65, GPX3, GPX8, GRAP2, GRB2, GREM1, GRIK1, GRIK2, GRIN1, GRIN3B, GRIPAP1, GRK2, GRM1, GRM3, GRM4, GRN, GRP, GSK3B, GSTA3, GSTP1, GUCY1A1, GYG1, H2AC11, H2AJ, H2BC5, H2BC7, H2BC8, H2BC9, H3-3A, H3C12, H3C2, H4C13, H4C15, H4C5, H4C6, H4C8, H4C9, HACD3, HADHB, HAMP, HCK, HDAC1, HDAC2, HDAC4, HEG1, HELB, HESX1, HEXIM1, HFE, HIF1A, HIPK4, HLA-DOB, HLA-DRA, HLA-E, HLA-G, HMGB2, HMGCS1, HMGCS2, HMGN3, HMSD, HNRNPAB, HNRNPC, HNRNPM, HNRNPU, HOXA10, HOXA5, HOXB8, HOXD3, HR, HRG, HRH1, HSD17B8, HSP90AA1, HSPA1A, HSPA1B, HSPA5, HSPA8, HTR1D, HTR2A, HTR2B, HTR3A, HTR3E, HTT, HYAL1, HYAL2, IARS1, ID1, IDO1, IFIH1, IFNA14, IFNA21, IFNB1, IFNG, IFNL1, IFT27, IFT46, IGF2, IGFBP2, IGL, IKBKB, IKBKG, IL10, IL12A, IL12B, IL17F, IL18, IL1A, IL1RN, IL21, IL23A, IL27, IL2RA, IL34, IL36R, IL6ST, IL7, IMPA1, IMPACT, ING4, INHBA, INPP4B, INPP5D, INPP5E, INSIG1, INSM1, INTS6, INTU, IRF1, IRX2, IRX3, ISL1, ITGA3, ITGB1, ITGB1BP1, ITGB2, ITGB3, ITGB4, ITPKB, ITPR2, JAK1, JAK2, JCAD, JUN, JUP, KCNA2, KCNA3, KCNAB2, KCND2, KCNG2, KCNQ1, KCNQ5, KCNS3, KCTD12, KDELR2, KDF1, KDM1B, KDM5A, KIF12, KIF13B, KIF21B, KIF3C, KIF5B, KIF6, KISS1, KITLG, KLC3, KLHL15, KLRC4, KLRD1, KLRK1, KMO, KMT2A, KMT5C, KPNA2, KPNA5, KRAS, KRT12, KRT27, KRT31, KRT72, KRTAP10-5, KY, LACRT, LALBA, LAPTM4B, LATS1, LCE1F, LCMT2, LDB3, LDLR, LEF1, LEP, LEPR, LGALS9, LGALS9C, LHX1, LIMK1, LIN28A, LIN7A, LIPK, LMBR1, LMNB2, LMO7, LMOD1, LMOD3, LOC102723407, LOC102724971, LPAR1, LPIN1, LPL, LRFN5, LRG1, LRGUK, LRP11, LRRC52, LRRC8E, LXN, LY9, LY96, LYAR, LYL1, LYPD1, MAD1L1, MAD2L1, MAFA, MAGEB6, MAGEL2, MAGI2, MAK, MAP1S, MAP2K7, MAP3K20, MAP3K8, MAPK14, MAPK3, MAPK8IP1, MAPK8IP2, MAPKAP1, MAPKBP1, MARK1, MARK2, MATN3, MAX, MB, MBD1, MBD4, MC4R, MCC, MCRIP1, MDFIC, MED23, MED31, MEF2A, METAP1, METTL4, MGAT2, MGMT, MGST1, MID1, MID2, MIEF1, MIEF2, MIF, MINAR1, MINDY1, MKKS, MLH1, MLLT1, MLXIPL, MMD, MMP13, MMP14, MMRN1, MNDA, MOB3C, MOCS2, MR1, MRGPRX2, MRPL44, MSL2, MSN, MT-ND1, MT-ND4, MT2A, MTRF1L, MVP, MYC, MYD88, MYF5, MYH14, MYL2, MYL5, MYLK2, MYO1B, MYO3A, MYOG, MZT2B, NAAA, NABP1, NABP2, NACC1, NANOS1, NANOS2, NARS1, NBR1, NCBP1, NCK1, NCKAP1L, NCSTN, NDC1, NDUFA8, NDUFAF7, NDUFB2, NDUFB3, NDUFB4, NDUFB8, NDUFS2, NDUFS4, NDUFS7, NEDD1, NELFA, NET1, NEU4, NEURL1, NF2, NFATC4, NFE2L2, NIPBL, NKX2-1, NKX3-1, NKX6-1, NLE1, NLGN4Y, NLRC3, NLRC5, NLRP12, NME5, NMI, NOC2L, NOD2, NOS1, NOTCH1, NOTCH3, NOX1, NOX4, NPHP3, NPS, NPTX1, NPVF, NRBP2, NRP1, NSMF, NTRK3, NTSR1, NUMA1, NUP107, NUP58, NUP62, NUPR2, NXF2B, NXN, ODF2L, OFD1, OLA1, ONECUT1, OPA1, OPN1SW, OPRK1, OR10Q1, OR13C3, OR1A2, OR1C1, OR1D5, OR2D3, OR4C5, OR4D1, OR4D6, OR5A2, OR8H1, OR9A2, ORAI2, ORMDL3, OSBPL1A, OTOA, OTOG, OTUD4, OXSR1, P2RX1, P2RY12, P3H3, PABPC1, PABPN1, PAF1, PAFAH1B3, PALLD, PALS1, PAN2, PANX3, PARD3, PARP4, PASD1, PAX2, PAX6, PCDH19, PCID2, PCIF1, PCSK4, PCSK6, PDC, PDE1B, PDGFRA, PDIA2, PDK2, PDPK1, PDPR, PDS5B, PDZD11, PDZD8, PECAM1, PENK, PES1, PF4, PFKL, PGAM2, PGLYRP2, PGP, PGR, PHB2, PHF12, PHYH, PI4K2A, PIGF, PIK3C2B, PIK3CA, PIK3CB, PIK3CD, PIK3CG, PIK3R1, PIK3R3, PIK3R6, PINK1, PIP4K2A, PIP4P1, PISD, PKD1L3, PKD2, PKD2L1, PLA2G12B, PLA2G4A, PLA2G4F, PLA2G7, PLA2R1, PLCB1, PLCB2, PLCD4, PLCG1, PLCG2, PLEKHA1, PLEKHA3, PLEKHH2, PLIN3, PLXNA3, PLXND1, PML, PODXL2, POF1B, POLB, POLD1, POLDIP2, POLR3A, POLRMT, POM121L12, POMGNT2, POR, PORCN, POU4F2, PPARA, PPARG, PPARGC1B, PPFIA2, PPM1D, PPP1CB, PPP1CC, PPP1R15A, PPP1R16A, PPP1R35, PPP1R3C, PPP2CB, PPP2R1B, PPP2R2B, PPP2R2C, PPP3CC, PPP3R2, PPP4R2, PPT1, PRDM5, PREB, PRICKLE1, PRIMPOL, PRKAA1, PRKCD, PRKCQ, PRKCZ, PRKN, PRMT7, PROCA1, PROKR1, PROM1, PRPF6, PRPS1L1, PSAP, PSEN2, PSMA1, PSMA2, PSMA6, PSMA8, PSMB10, PSMB11, PSMB4, PSMC3, PSMD2, PSMD7, PSMD8, PSPH, PTGR2, PTGS2, PTH1R, PTK2, PTK2B, PTPA, PTPN11, PTPN2, PTPRH, PTPRJ, PTPRS, PTTG1, PUM2, PVR, PYCARD, PYGB, RAB11FIP5, RAB3B, RAB5A, RAB5B, RAB8A, RABGAP1, RABGEF1, RAC1, RAC3, RAD21, RAD51, RAD51B, RAD52, RALB, RANBP6, RAP1A, RARA, RBBP7, RBBP8, RBMX, RC3H1, RCN3, RCOR1, RDH5, REM1, RFC3, RGN, RGS4, RHEB, RHOA, RHOBTB2, RHOG, RHOQ, RHOXF1, RIMS1, RIMS3, RIPK1, RIPK2, RIPK3, RIPOR1, RMI1, RNF111, RNF125, RNF151, RNF157, RNF168, RNF6, ROCK1, ROCK2, ROPN1B, RPL21, RPL34, RPP21, RPS11, RPS20, RPS25, RPS27A, RPS6KA1, RPS6KA3, RRM2B, RSPO2, RSPO3, RUVBL2, RWDD1, RXRA, S100A12, S100G, S1PR4, SACK1D, SACK1G, SAP130, SARS1, SAT1, SBDS, SCN1B, SCN2A, SCN2B, SCN5A, SCNN1D, SCO2, SCP2, SCRIB, SDC3, SDSL, SEC14L1, SEC16B, SEC24C, SEC63, SECTM1, SELENBP1, SELENOK, SELENOS, SELENOT, SEMA3D, SEMA4C, SERPINA3, SERPINB12, SERPINB9, SERPINE1, SESN1, SETD7, SF3B1, SFMBT1, SFPQ, SFRP1, SFRP4, SGCD, SH2D1A, SH3RF1, SHANK3, SHB, SHCBP1, SHH, SHLD1, SIK1, SIN3A, SIRT1, SIRT7, SIX4, SLA, SLC10A5, SLC11A1, SLC12A3, SLC13A5, SLC16A10, SLC16A12, SLC18A1, SLC1A1, SLC1A2, SLC22A12, SLC22A4, SLC24A5, SLC25A17, SLC25A22, SLC25A26, SLC25A4, SLC25A6, SLC27A6, SLC2A1, SLC2A8, SLC34A1, SLC38A9, SLC39A11, SLC39A14, SLC3A2, SLC44A3, SLC45A4, SLC47A1, SLC4A4, SLC5A11, SLC60A2, SLC6A19, SLC6A3, SLC8A3, SLC9A1, SLCO6A1, SLFN14, SLIT2, SLN, SMAD4, SMAD6, SMARCA4, SMARCE1, SMC1A, SMO, SMOC1, SMOC2, SMPD1, SMPD3, SMPD4, SMPDL3B, SMR3A, SMYD3, SNAI1, SNAI2, SNAP25, SNAPC5, SNCA, SNF8, SNRNP200, SNX3, SNX30, SOCS5, SOD1, SOD3, SOX11, SOX18, SOX21, SOX9, SPCS2, SPEF1, SPHK1, SPOCK3, SPP1, SPRED3, SPRR2A, SPTA1, SPTB, SPTBN2, SQSTM1, SRC, SRF, SRPK2, SRPK3, SRRM4, SRRT, SRSF1, SRSF3, SSTR2, ST8SIA4, ST8SIA6, STAG3, STAP1, STAT1, STAT3, STAT5B, STAT6, STK11, STK17B, STK3, STK39, STRA6, STX12, STX4, STXBP3, STYX, SUMO3, SUSD2, SVIL, SWAP70, SYNJ2BP, SYT10, SYT11, SYT4, SYT7, SYTL4, TAB3, TADA2A, TAF1, TAF4B, TAF5L, TAFAZZIN, TAMALIN, TARBP2, TARDBP, TBC1D23, TBCD, TBL1XR1, TBX20, TCAP, TCF15, TCF3, TCTN3, TEAD2, TEKT3, TELO2, TENT4A, TERF1, TEX14, TF, TFB1M, TFF1, TGFA, TGFBR1, TGFBR3, TGIF2, THADA, THBS1, THBS3, THBS4, THOC6, THRAP3, THSD4, TICRR, TIE1, TIFAB, TIMM22, TIMP2, TLE3, TLR9, TMED3, TMEM115, TMEM208, TMEM50B, TMF1, TMSB4X, TNF, TNFAIP6, TNFRSF11A, TNFSF12, TNIK, TNIP2, TNNI1, TNNI3, TOMM70, TOP2A, TOP2B, TP53, TP53RK, TP63, TPK1, TPR, TPTE2, TRADD, TRAPPC8, TRARG1, TREM1, TREX1, TRIAP1, TRIB3, TRIM32, TRIM35, TRIM51G, TRIM58, TRIP13, TRMT112, TRMT61B, TRPA1, TRPC4AP, TRPC5, TRPM2, TRPV4, TSC22D3, TSKU, TSLP, TSPO, TSPO2, TSPYL2, TTBK2, TTC21A, TTC21B, TTC8, TTI1, TUBAL3, TUBGCP4, TXN2, TYMS, TYR, UBB, UBE2U, UBE2V1, UBL4B, UBR5, UBXN10, UCHL1, UGT1A1, UHRF1, UNC50, UQCRFS1, UQCRH, USH2A, USP10, USP20, USP33, USP51, USP7, UTP14A, UTS2, UVRAG, UXT, VAMP1, VANGL1, VCP, VDAC1, VDAC2, VEGFD, VPS11, VPS18, VPS33B, VPS35, VPS51, VPS54, VRK1, VTN, WASHC2C, WDR83OS, WFDC5, WNT10B, WNT11, WNT2B, WNT3A, WNT4, WNT5A, WNT7B, WRN, XCR1, XRCC5, XRCC6, YOD1, YTHDF1, YWHAH, YWHAQ, YWHAZ, ZAP70, ZCCHC4, ZFP36, ZIC1, ZMAT2, ZMAT5, ZNF473, ZNF501, ZNF57, ZP3, ZPR1, ZWILCH

Column: mmc5.xlsx-h_all_v2022_1_Hs_symbols-Unnamed_129
Genes (1483): AAR2, ABCD2, ABCG4, ABCG5, ABHD1, ACAP3, ACKR3, ACOD1, ACOT13, ACSL5, ACTB, ACTL6B, ACVR2A, ACVR2B, ADAM17, ADAMTS12, ADAMTS13, ADCY3, ADCY5, ADCYAP1R1, ADGRB3, ADGRE2, ADIG, ADIPOQ, ADNP, ADRA1A, ADRB3, ADTRP, AFDN, AFG3L2, AFTPH, AGGF1, AGO1, AGRN, AIF1, AIFM1, AIM2, AK2, AKIRIN1, AKR1C1, AKR7A3, AKT1, ALDH1A2, ALDH8A1, ALDOA, ALG6, ALOX15B, ALS2, ANAPC11, ANAPC16, ANAPC2, ANG, ANK2, ANKFN1, ANO6, ANTKMT, ANXA2, ANXA6, AP1G1, AP2A2, AP2M1, AP3B1, AP3M1, AP4S1, APC, APOA1, APOB, APOBEC3G, APOC2, APP, APPL1, AQP11, AQP3, ARC, ARF1, ARG1, ARHGAP1, ARHGAP35, ARHGDIG, ARHGEF12, ARHGEF15, ARHGEF6, ARRB2, ASAH2, ASAP1, ASH1L, ASH2L, ASPM, ASPN, ASPNAT, ATF1, ATF3, ATF4, ATM, ATOH7, ATP13A2, ATP1B1, ATP2C2, ATP5F1C, ATP6V0A1, ATP6V0A2, ATP6V0D1, ATP6V0E2, ATP6V1B2, ATP6V1C1, ATP7A, ATP8B1, ATR, ATRX, ATXN1, AVPR1A, AXIN1, B3GAT3, BACE1, BAG2, BAG4, BAG6, BAX, BCAR3, BCL2, BCL2L2, BCL6, BCR, BDP1, BEND3, BIRC5, BLNK, BLOC1S1, BLTP1, BLZF1, BMF, BMP10, BMP2K, BMP6, BMP7, BMPR1B, BMPR2, BNIP1, BRAF, BRCA1, BRD7, BRK1, BRMS1, BRSK1, BSCL2, BTBD9, BTG2, BTG4, BTK, BTNL9, BTRC, C1GALT1, C1QBP, C1QTNF1, C1S, C2CD2L, C2CD4A, CAB39, CABCOCO1, CABP1, CACNB2, CACNB4, CACNG1, CACNG4, CACUL1, CALCOCO1, CALM1, CALM3, CAMK1D, CAPG, CAPN3, CAPRIN1, CARMIL2, CASK, CASP10, CASP3, CAT, CATSPER3, CATSPERD, CATSPERQ, CAV1, CAV2, CAV3, CAVIN3, CBFA2T3, CBX3, CCDC87, CCDC88B, CCL13, CCM2, CCM2L, CCN2, CCNA1, CCNB1, CCNB2, CCND1, CCNE2, CCNO, CCNYL1, CCR10, CCR8, CCSAP, CD19, CD1C, CD28, CD300A, CD40, CD44, CD74, CD8B, CDC16, CDC20, CDC25B, CDC25C, CDC37, CDC6, CDCA8, CDH24, CDK5R1, CDK5RAP2, CDK9, CDKL5, CDKN1A, CELF3, CEP43, CERS2, CFAP276, CFHR2, CHD2, CHD9, CHEK2, CHGA, CHM, CHMP2A, CHMP4B, CHMP4C, CHN1, CHRDL2, CHRNA9, CHRNB4, CHUK, CKS2, CLASP2, CLCF1, CLCN1, CLCN5, CLCN6, CLN3, CLNK, CNGA1, CNGA3, CNOT9, CNTF, COBL, COG1, COL13A1, COL1A1, COL4A1, COL4A2, COL4A4, COL4A6, COPB1, COQ8B, COX11, COX6A1, COX6B2, COX6C, CPB1, CPEB3, CRACR2B, CRAT, CRB2, CREB1, CRK, CRKL, CRLF2, CRY1, CRYAA, CRYZL2P-SEC16B, CSF1, CSF1R, CSF3, CSF3R, CSNK2A2, CSPG4, CST9, CTNNA1, CTNNA3, CTNNB1, CTNNBL1, CTSB, CTSD, CTSH, CTSL, CTSS, CTSW, CUL9, CUX2, CWC27, CX3CL1, CXADR, CXCL10, CXCR2, CYC1, CYLD, CYP19A1, CYP1A1, CYP27B1, CYP4F11, CYP4F2, CYP4F22, CYP8B1, DAB2, DAB2IP, DACT3, DAPK1, DARS1, DAW1, DBI, DBN1, DBNL, DBX1, DCLK2, DCN, DCST1, DCUN1D3, DDIT3, DDIT4, DDR1, DDX53, DEFA5, DENND10, DEPDC5, DFFA, DGKI, DHRS7B, DHX9, DISP1, DKK1, DLG1, DLL4, DMP1, DNAJC11, DNAJC2, DNAJC30, DNAL1, DNALI1, DNASE1L1, DPEP2, DPEP3, DPH1, DPH3, DPM2, DPP7, DRD2, DRD4, DST, DUSP22, DUSP3, DVL1, DVL2, DYNLT1, DYNLT2B, DYNLT3, EBF2, ECHS1, EDEM1, EDN3, EEF2K, EFCAB9, EFEMP1, EFNA2, EFNA3, EFNB3, EGF, EGFR, EGR1, EIF1B, EIF2AK1, EIF2AK2, EIF2AK3, EIF2B4, EIF4E, EIF5AL1, ELANE, ELAVL4, ELL3, ELOC, ELOVL3, ELOVL6, EMC10, EME1, EMILIN1, EMILIN2, EMP2, EMX1, ENAH, ENDOG, ENPP1, ENPP2, ENTPD3, EP300, EPB41, EPGN, EPHA4, EPHB1, EPHB2, EPHX2, EPPIN, EPS8, ERC1, ERCC6L, EREG, ERN1, ERRFI1, ESCO2, ESM1, ETAA1, ETFBKMT, ETNK1, EXOC2, EXOG, EXOSC3, EXT1, EXT2, EYA1, EZR, F2RL3, F3, FABP4, FAM107A, FAM20A, FAN1, FASTKD2, FAT1, FBL, FBLN1, FBP2, FBXO45, FBXO5, FBXW4, FCER2, FCGR3A, FCN1, FDPS, FER, FERMT1, FES, FETUB, FEZF2, FGA, FGD6, FGF10, FGF11, FGF13, FGF2, FGF21, FGF6, FGF8, FGF9, FGFR4, FHL2, FKBP4, FLCN, FLG, FLII, FLNA, FLT3, FMN1, FMO1, FNIP2, FOS, FOXJ2, FOXO3, FSD1, FTHL17, FUNDC2, FURIN, FUT3, FXYD2, FXYD7, FZD2, FZD5, G6PD, GABRA2, GABRB3, GABRE, GABRG1, GABRG2, GADD45B, GADD45G, GAREM1, GAS2, GATA1, GATA2, GATA3, GBA1, GBP4, GBP5, GBX2, GCK, GCSAM, GDPD3, GEN1, GFAP, GFER, GFI1B, GGN, GHRH, GHRL, GIT1, GJA1, GJA5, GJB2, GK, GLI3, GLIS2, GLT6D1, GMFB, GNAI2, GNAI3, GNAL, GNAQ, GNAT3, GNB3, GNG8, GNGT2, GNL3, GOT1, GP1BA, GP1BB, GP9, GPAM, GPC3, GPI, GPR18, GPR37, GPRASP1, GPX4, GRB2, GRHL2, GRIK2, GRIN2A, GRIN2D, GRIN3A, GRM1, GRM2, GRM3, GRM5, GRPR, GRXCR2, GSK3A, GSK3B, GSN, GSPT1, GSTA4, GSTP1, GTF2H5, GTF3C5, GTPBP4, GUK1, H1-7, H2AC14, H2AC8, H2BC11, H2BC13, H2BC17, H2BC4, H3-3A, H3-3B, H3-5, H3C1, H3C10, H3C11, H3C13, H3C3, H3C7, H4C14, H4C15, H4C8, H4C9, HADH, HAMP, HCFC1, HCK, HCLS1, HDAC1, HDAC2, HDAC3, HDAC7, HDLBP, HDX, HERC4, HGS, HGSNAT, HIF1A, HIPK2, HJV, HK2, HLA-DPA1, HLA-DRB1, HLA-F, HLA-G, HLX, HMGA1, HMGB2, HMGCS2, HNF1A, HNRNPC, HNRNPD, HNRNPR, HNRNPU, HOXA1, HOXA11, HOXA7, HOXB9, HOXC9, HPCA, HRC, HRG, HSDL2, HSPA1B, HSPA8, HSPD1, HTATSF1, HTR2A, HTR2B, HTR2C, HTRA2, ID2, ID3, IDO1, IFITM1, IFNA16, IFNA7, IFNAR2, IFNB1, IFT172, IGBP1, IGF1, IGFBP2, IGFBP5, IGFBP7, IGFN1, IGLL1, IGSF9, IHO1, IL10, IL12B, IL12RB1, IL13RA2, IL17A, IL17F, IL18R1, IL23A, IL2RG, IL31RA, IL33, IL6, ILDR2, ILK, IMPA2, INCENP, INSIG2, INSR, INTS3, IQGAP1, IRF3, IRF4, IRS1, IRX1, IRX2, ISCU, ISG15, ITGA3, ITGB1, ITGB5, ITPR2, ITPR3, IVL, IWS1, JAGN1, JAK2, JMJD6, JMJD8, JUN, JUND, JUP, KANK2, KANK4, KCNA3, KCNA6, KCNB1, KCNE2, KCNIP3, KCNK2, KCTD11, KDELR3, KDM1A, KDM2B, KDM3A, KDM6B, KDR, KEL, KICS2, KIF1B, KIF26B, KIF2B, KIF4A, KIF4B, KIF5A, KIT, KLF5, KNTC1, KPNA1, KPNA3, KPNB1, KRAS, KREMEN1, KRT32, KRT75, KRT80, KRTAP10-8, KRTAP9-8, L3MBTL3, L3MBTL4, LAMA5, LAMP1, LAMP2, LAMP5, LAMTOR3, LAPTM5, LAT, LBR, LCE3C, LCT, LDLRAP1, LEF1, LEP, LEPR, LGALS1, LIF, LILRB1, LIMS1, LIPN, LNX2, LOX, LPAR3, LRIT1, LRP5, LRRC8E, LRRK2, LTB4R, LUZP1, LVRN, LZTS2, MACF1, MADCAM1, MAFG, MAJIN, MALSU1, MAOA, MAP3K11, MAP3K7, MAP4K2, MAPK1, MAPK15, MAPKAPK2, MAPT, MARCHF1, MASTL, MAVS, MCCC2, MCFD2, MCL1, MCTP2, MCU, MDK, MECP2, MECR, MED1, MED12, MED17, MEF2C, MEGF8, MEIOB, MEP1A, MEPCE, MET, METTL3, MFN2, MGAT3, MGST2, MIB1, MICAL3, MIER1, MIF, MILR1, MIP, MKI67, MKLN1, MKRN2, MMD2, MMP11, MMP2, MMRN1, MMUT, MNS1, MOB3B, MOGAT2, MORF4L2, MRPS2, MRPS34, MSH2, MSX1, MT-ND2, MT1G, MTF2, MTG1, MTG2, MTM1, MTMR12, MTOR, MTREX, MTX2, MUC12, MVB12A, MYBPHL, MYCBP2, MYD88, MYF5, MYF6, MYH14, MYH9, MYL3, MYO16, MYO9A, MYOF, MYOG, MYRIP, NAA20, NACA, NAPA, NBR1, NCAPH2, NCBP1, NCF4, NCKAP1L, NCLN, NCOA1, NCOA4, NDE1, NDNF, NDUFA3, NDUFA6, NDUFA9, NDUFB3, NDUFB4, NDUFB9, NDUFS3, NDUFS5, NECTIN1, NECTIN2, NEDD8, NEGR1, NF1, NFAM1, NFE2L2, NFIB, NFKBIA, NHLRC1, NID1, NIPBL, NIPSNAP2, NKD1, NLGN2, NLGN4X, NLRP2, NMB, NMI, NNAT, NOD2, NOP53, NOTCH2, NOVA2, NPAT, NPHP3, NPHP4, NPTN, NR4A1, NR4A2, NRG1, NSG1, NTN3, NTS, NTSR1, NUDT16, NUDT21, NUP133, NUP153, NUP210, NUP93, NUPR1, NXNL1, NXT1, OAS1, OGT, OPRD1, OR10H4, OR13C4, OR1A1, OR1A2, OR2A14, OR2D2, OR2F1, OR4C3, OR4D11, OR5A1, OR5B17, OR6C74, OR8K3, ORC5, ORM2, OSBPL5, OSR2, OTOG, OTOL1, OTUB2, OTUD7A, OXT, P2RX7, P4HB, P4HTM, PACSIN1, PAFAH1B1, PAFAH2, PAH, PAK2, PALB2, PANK3, PANX3, PARK7, PARP14, PARP2, PARP9, PARVA, PASK, PAX2, PBX1, PCK2, PCLO, PCSK9, PDE6A, PDE8A, PDGFB, PDGFRB, PDSS2, PEX13, PF4, PF4V1, PGAM4, PGAP2, PGK1, PGLYRP3, PGR, PHB2, PHF8, PI16, PICALM, PID1, PIDD1, PIGH, PIGL, PIGS, PIGW, PIGY, PIK3C2B, PIK3C2G, PIK3CA, PIK3CB, PIK3CD, PIK3CG, PIK3IP1, PIK3R1, PIK3R2, PIK3R4, PIK3R6, PIM2, PKD2, PKHD1, PKP2, PLA2G2D, PLA2G4B, PLA2G7, PLAGL1, PLAT, PLCB1, PLD1, PLEC, PLEKHA1, PLPP6, PLTP, PLXNA4, PLXNB2, PLXNB3, PM20D1, PNKP, POLD1, POLD2, POLR2A, POLR2H, POM121, POP5, POTEE, POU4F3, PPARD, PPBP, PPIAL4A, PPIL1, PPP1CC, PPP1R10, PPP1R3D, PPP1R3F, PPP1R7, PPP1R9A, PPP1R9B, PPP2CA, PPP3CA, PPP3R1, PPT1, PRAP1, PRDM12, PRDM4, PRELP, PRKAA1, PRKAA2, PRKCA, PRKCG, PRKCZ, PRKD1, PRMT2, PRMT8, PROCA1, PRORP, PROX1, PRSS37, PRTN3, PSMA1, PSMB6, PSMB7, PSMC2, PSMC6, PSMD12, PSMD7, PSME2, PTCH1, PTGER3, PTGR1, PTGS1, PTK6, PTPN1, PTPN12, PTPN2, PTPRJ, PTPRK, PVALB, PYCARD, PYDC2, PYGL, PYHIN1, QDPR, RAB21, RAB29, RAB35, RAB3A, RAB3GAP1, RAB3IP, RAB41, RAB5A, RAB5C, RAB7A, RAB8A, RABGEF1, RAC1, RAC2, RAD21, RAD51AP1, RAD54L, RAD9A, RAG1, RAN, RAPGEF2, RAPGEF4, RARB, RASGRF1, RBBP8, RBL1, RBM46, RBMY1F, RBPJ, RCC1L, RCHY1, RCOR1, RDH10, RDX, RECQL5, REG3A, RGCC, RHCG, RHOB, RHOG, RHOT1, RIPK2, RIPOR2, RIPPLY2, RLN3, RMDN2, RMI2, RNF139, RNF19A, RNF19B, RNF2, RNLS, RNPEP, ROCK2, ROPN1B, RP1L1, RPL10L, RPL35A, RPL5, RPL7A, RPLP0, RPLP2, RPS12, RPS14, RPS21, RPS26, RPS6KC1, RPS9, RRAD, RRP1, RRP8, RSPO4, RTN4, RUNX1, RUVBL1, RXRB, RYBP, RYK, RYR1, RYR2, S100A8, SAA1, SAG, SAMD1, SAPCD2, SCARB1, SCD, SCLY, SCN10A, SCN2A, SCN4B, SCNN1G, SCUBE2, SDC3, SDCBP2, SDHD, SELENOS, SEMA3F, SEMA4A, SEMA6A, SEMA6D, SENP2, SERPINA5, SERPINA9, SERPINB10, SERPINE1, SERPINE2, SERPINF1, SETD2, SETD5, SETD7, SETDB2, SFRP1, SFRP2, SGK3, SH3GL2, SHANK3, SHH, SHISA8, SHOX2, SIDT2, SIPA1L1, SIRT5, SIRT6, SIRT7, SKA1, SLAMF1, SLBP, SLC10A4, SLC11A2, SLC12A2, SLC12A6, SLC13A5, SLC15A1, SLC15A2, SLC15A4, SLC16A3, SLC18A1, SLC18A2, SLC1A1, SLC1A3, SLC22A12, SLC22A13, SLC23A2, SLC24A4, SLC25A22, SLC25A32, SLC25A4, SLC25A43, SLC25A46, SLC25A48, SLC26A6, SLC29A1, SLC2A1, SLC30A8, SLC31A1, SLC34A1, SLC39A5, SLC4A1, SLC4A10, SLC52A2, SLC5A1, SLC5A6, SLC67A1, SLC6A17, SLC7A5, SLC8A1, SLC9A1, SLCO1C1, SLCO2B1, SLIT3, SLITRK4, SMAD3, SMAD5, SMAD7, SMARCAL1, SMARCB1, SMC1A, SMC3, SMG1, SMN1, SMOC2, SMURF2, SNAI1, SNAP25, SNAPIN, SNCA, SNRNP48, SNRPA1, SNRPB, SNX18, SNX4, SOAT1, SOCS2, SOD1, SON, SORL1, SOX11, SOX4, SOX9, SPATA4, SPDYA, SPEF1, SPICE1, SPN, SPR, SPRED1, SPRED2, SPRY1, SPTAN1, SRC, SRD5A3, SREBF1, SRI, SRPK2, SRSF4, SRSF6, SS18L2, SSH1, SSTR3, STAB2, STAC2, STAG2, STARD13, STAT3, STAT5B, STAU2, STK4, STOM, STX10, STX18, STX1A, STX5, SUPV3L1, SVIL, SWI5, SYK, SYNGAP1, SYT11, SYT14, TACR1, TACR3, TAF1, TAF10, TAF1C, TAF7, TAF9B, TAFAZZIN, TAOK2, TASOR, TBC1D12, TBL1X, TBX19, TBXAS1, TCIM, TCP1, TDRD7, TEK, TEKT5, TERF2, TEX11, TEX12, TEX19, TFRC, TGFA, TGFBR2, THADA, THBS2, THOC2, TIMP3, TJAP1, TJP1, TLR4, TMC1, TMED9, TMEM100, TMEM109, TNF, TNFAIP1, TNFRSF11A, TNFRSF14, TNFRSF1A, TNFRSF1B, TNFSF10, TNFSF13, TNFSF14, TNKS2, TNMD, TNNI2, TNP1, TNPO1, TNR, TOX, TP53, TPGS1, TPP1, TRAF4, TRAK1, TREM1, TREM2, TREX1, TRHDE, TRIM36, TRIM40, TRIM44, TRIM5, TRIM58, TRIM9, TRIP11, TRIP4, TRMT1, TRPC5, TRPV4, TSC1, TSG101, TSHZ2, TSPAN14, TTBK2, TTK, TUBA3E, TUBB8, TUBGCP5, TULP3, TUT4, TUT7, TWF2, TWIST2, TXN, TYMS, TYR, TYW2, UBB, UBE2N, UBE2Q1, UBR3, UBR7, UBXN2B, UBXN4, UCHL3, UCP3, UFD1, UFL1, UFM1, UGT1A3, UGT2B28, UIMC1, UNC13D, UNC5B, UPP1, UQCRB, UQCRFS1, USP25, USP30, USP50, USP8, VAMP2, VAMP3, VAMP7, VAMP8, VAPA, VASH1, VASN, VAX1, VAX2, VCP, VDAC1, VEGFA, VEPH1, VPS11, VPS13A, VPS37B, VPS72, VRK1, VSIG4, VTI1A, WDFY3, WDR48, WDR73, WNT1, WNT2B, WNT5A, WNT7A, WNT9B, XBP1, XDH, XG, XRCC1, XRN1, YARS1, YIF1B, YTHDF2, YWHAZ, YY1, ZBTB46, ZBTB7B, ZC3H10, ZC3H12A, ZC3H8, ZC3HC1, ZDHHC19, ZDHHC8, ZFAND1, ZFHX2, ZFP36L1, ZNF521, ZNF580, ZNF703, ZNF792, ZNF830, ZP1, ZRANB3, ZZEF1
